Paper: PMC3378482
Gene lists read by software from the paper's tables and supplementary files (Rummagene). Names were converted to human gene symbols, whatever the organism studied; row order is not kept.

Column: ukmss-37085.nxml--Gene
Caption: genes from all the above pathways have also been implicated in other immune-mediated conditions (**Table 2**)  Pleiotropic disease susceptibility genes associated with psoriasisIL23RRELIFIH1ERAP1CDKAL1IL12BPTTG1TNIP1TNFAIP3TYK2
Genes (19): CSMD1 ERAP1 FBXL19 GJB2 HLA-C IFNLR1 IL12B IL23A IL23R NFKBIA NOS2 PTTG1 REL SERPINB8 TNFAIP3 TNIP1 TRAF3IP2 TYK2 ZNF816
